Gene lists read by software from the paper's tables and supplementary files (Rummagene). Names were converted to human gene symbols, whatever the organism studied; row order is not kept.

Genes (430): A1BG, ABCG8, ABHD12B, ACY3, ADAM32, ADORA2A, AGAP1, AGPAT3, AKAP10, AKAP13, AKAP7, AKNA, AKR1B1, ALDH1L2, ALDH3A1, ALOX12, AMIGO2, AMIGO3, ANKMY1, ANKRD24, ANKRD45, APBB2, APC, ARF3, ARL9, ARPC1B, ASB13, ASCL2, ASS1, ATP2A1, ATP4A, ATP5MC2, ATP9B, B3GALT4, B4GALNT1, BAIAP2, BARHL2, BCAT1, BCL2, BCL2L11, BCL6B, BDH1, BMP4, BOLL, BST1, BTG3, C1QL1, C2CD4B, C2CD4D, C8orf58, CALHM6, CAMK2G, CATSPERT, CBLN3, CD63, CDKL2, CDKN1B, CDKN2A, CDKN2B, CEBPG, CELF6, CENPM, CFAP251, CFAP300, CFAP44, CHAD, CHFR, CHRNB4, CLDN10, CLDN11, COMMD10, COX7A1, CRACDL, CRACR2A, CRTC3, CYB5R2, CYP27C1, CYP2A6, CYP4V2, DAB2IP, DCDC2, DEGS1, DEUP1, DGKD, DGLUCY, DHRS1, DIPK1B, DLEC1, DLG4, DLX1, DLX2, DLX5, DLX6, DMAC1, DNAH1, DNAJC17, DNM1, DNM3, DOK1, DRC1, DRD1, DSC3, DSE, DST, DYDC2, ECE1, ECT2L, EFCAB10, EFNB2, ENKD1, ENTPD3, EPCAM, EPHX3, EPS8L2, ERN2, ESR1, EVX1, FAM107A, FAM110A, FAM184B, FAM228B, FAT4, FBLN7, FBRSL1, FBXO24, FGF19, FGL2, FOXB1, FOXD4, FOXD4L3, FOXI3, FOXK1, FOXK2, FRMD3, FRRS1L, FRZB, FTCD, FUT1, FUZ, GALNT3, GJA3, GMDS, GNA14, GNAI2, GNB4, GP5, GPR107, GREM1, GRK2, GRK6, GRM2, GSTM2, H1-3, H2BC9, H4C6, HACD4, HBM, HCLS1, HDAC7, HENMT1, HOMER2, HOXA10, HOXD8, HSPA2, HSPA6, HTR7, IFT38, IGF1R, IMPA2, INSM2, IQSEC1, IRF4, IRX5, ISL2, ISLR2, ITPKA, KATNAL2, KCNG3, KCTD1, KDM2B, KIAA1671, KL, KLHL35, KLHL40, LAMB1, LDHB, LDLRAD4, LGI4, LHX9, LIMK1, LMO3, LOC124902392, LPAR2, LRRC27, LRRFIP1, LTBP2, LTK, LXN, LY75, LYN, LYNX1-SLURP2, LYPD3, MAEA, MAGI1, MAP4K5, MAP6D1, MCF2L2, MEIOB, MEIS1, MEIS2, MFSD6, MGA, MGARP, MGAT4B, MICAL1, MIXL1, MKNK2, MLF1, MNMIP1, MREG, MST1, MTCL1, MTHFR, MTMR7, MYF6, MYH9, MYLK, MYO15B, MYOM1, MYOZ3, NAGK, NDRG2, NEDD4L, NEFM, NETO2, NGEF, NHSL3, NKAPL, NKX6-2, NMNAT2, NOL4, NPR3, NPY, NQO1, NR1I2, NR2E1, NR4A3, NUP62, OLFM2, ONECUT1, OSR1, OSR2, OSTM1, OTUB1, PAK1, PALM2AKAP2, PALM3, PAPSS1, PAX5, PAX8, PCDHGA11, PCDHGB7, PCNX3, PDLIM2, PEPD, PER1, PFN3, PIF1, PITX3, PKD2L2, PLD3, PLEKHA6, PLEKHG3, PLEKHH3, PLIN2, PMP22, POLD2, POLR1A, PPM1L, PRDM14, PRKAG2, PRKCZ, PROCR, PRRT1, PSMG2, PTGER4, PTK7, PTP4A2, PTPN18, RAB31, RAB36, RAET1G, RASSF1, RASSF10, RASSF5, RCBTB2, REC8, RGCC, RGS12, RGS20, RGS3, RIPK3, RIPPLY3, RLN1, RNF135, RNH1, RPH3AL, RPL39L, RRBP1, RSPH9, RSRC1, RUSC1, SALL4, SAMD4A, SATB2, SCG3, SCG5, SCUBE1, SCUBE2, SEPTIN9, SH3BP2, SH3PXD2A, SH3YL1, SHANK2, SHH, SHOX2, SIM1, SIRAL2, SIX2, SKOR1, SLC10A4, SLC12A5, SLC16A5, SLC26A5, SLC26A8, SLC2A14, SLC2A9, SLC38A10, SLC4A10, SLC5A2, SLC8A2, SLFN12, SMARCA2, SNX32, SOCS2, SOX21, SOX30, SP5, SPAG6, SPATA13, SPATA18, SPHK2, SPINT2, SPMIP8, SPON2, SPRY4, ST8SIA3, ST8SIA5, STEAP4, SUMF1, SYNE2, SYNJ2, TACSTD2, TBC1D1, TBX15, TBX18, TBX2, TBX4, TCAF1, TDRD10, TIAM1, TIGD3, TLX3, TMC4, TMEFF1, TMEM191C, TMEM243, TMEM25, TMEM269, TNK2, TOR4A, TPCN2, TRAK1, TREX1, TRIL, TRIM36, TRIM71, TRIM9, TRIP10, TRPS1, TSLP, TSPAN9, TSPYL5, TTC36, TTC6, TUBB6, UBE2D4, UCP2, UGT3A2, UHRF2, UPP1, USP44, UTRN, UTS2R, VARS2, VILL, VIM, VIPR2, VPS37B, VWA3B, WBP1L, ZAR1, ZBTB32, ZFP3, ZFP30, ZFP64, ZFYVE28, ZIC1, ZIC4, ZNF148, ZNF223, ZNF236, ZNF254, ZNF280B, ZNF483, ZNF565, ZNF610, ZNF701, ZPBP, ZSCAN30
Column: 42003_2025_9154_MOESM7_ESM.xlsx-Sheet1-List_of_genes_with_hypermethylated_promoters_in_HCC

Genes (333): ACSL4, ACSM1, ACTG2, ACTL10, ADAM23, AFP, AGBL5, AKR1B10, ANGPT1, ANKRD29, ANLN, APLN, ARFGEF3, ARHGAP11A, ASF1B, ASPM, AURKA, AURKB, BIRC5, BRCA1, BUB1, BUB1B, C1orf216, C20orf144, CAP2, CARD18, CBX2, CCDC163, CCDC170, CCDC34, CCNA2, CCNB1, CCNB2, CD109, CD34, CDC20, CDC25C, CDC6, CDCA2, CDCA3, CDCA5, CDCA8, CDH13, CDK1, CDKN2C, CDKN3, CELSR3, CENPA, CENPE, CENPF, CENPI, CENPM, CENPW, CEP55, CFAP47, CFHR5, CHRM3, CKAP2, CKAP2L, CLEC14A, CLGN, CLSPN, CLVS2, CNR1, CNTNAP4, COL15A1, COLEC12, COMMD8, COX7B2, CSAG3, CSMD1, CTNNA2, CYP17A1, DCAF4L2, DCAF8L1, DCAF8L2, DDIAS, DEPDC1, DEPDC1B, DIAPH3, DIO2, DIPK2B, DKK2, DLGAP5, DNAJC6, DTL, DYNC1I1, E2F1, E2F7, E2F8, ECT2, EMCN, ENAH, EPS8L3, ESM1, EXO1, FABP4, FAM111B, FAM133A, FAM169A, FAM78B, FANCB, FERMT1, FGF12, FOXM1, GABRA3, GABRR3, GAGE2A, GBA1, GDPD1, GGH, GINS1, GJA5, GLUL, GNAZ, GPC3, GPR150, GPR158, GPR88, GRPR, GSTA4, GTSE1, H1-1, H1-5, H2AC11, H2AC12, H2AC13, H2AC14, H2AC16, H2AC4, H2AC8, H2BC11, H2BC13, H2BC17, H2BC18, H2BC3, H3C1, H3C10, H3C11, H3C2, H3C3, H4C4, HJURP, HLTF, HMMR, HOXA13, HOXD4, HRCT1, IGF2BP1, IGF2BP3, IGSF1, IGSF3, ILDR2, IQGAP3, ISX, ITGA6, JCAD, KCNJ5, KCNN3, KIF11, KIF14, KIF15, KIF18A, KIF18B, KIF20A, KIF2C, KIF4A, KIFC1, KNL1, KPNA2, LAPTM4B, LIN9, LMOD1, MAD2L1, MAGEA1, MAGEA3, MAGEA6, MAGEB2, MAGEC2, MANEAL, MAP10, MAPK8IP2, MBNL3, MCM10, MCM2, MDK, MECOM, MELK, METTL18, MISO1, MKI67, MKRN3, MSI1, MYBL2, MYH4, MYO18B, NAA11, NCAPG, NCAPH, NDC80, NEK2, NKD1, NPFFR2, NRCAM, NUF2, NUP37, NUSAP1, OLFML2A, OLFML2B, OR52E5, OR56A3, ORC1, OSR2, PAFAH1B3, PAGE1, PAPPA2, PBK, PCDH20, PEG10, PGC, PI15, PITX1, PLAG1, PLK4, PLVAP, PODXL2, POLQ, PPM1E, PPP4R3C, PRC1, PRKAA2, PRR11, PTGFR, PTTG1, PXMP4, RAB3B, RAB3C, RACGAP1, RAD51AP1, RAP2A, RBM24, RBP7, RDM1, RFPL4B, RHEX, RNASE1, RNASEH2A, RNFT2, ROBO1, RRAGD, RRM2, SACK1D, SEMA3G, SERPINI1, SGO2, SHCBP1, SHISA4, SIGLEC15, SIX4, SKA1, SLC17A5, SLC26A2, SLC2A5, SLC44A5, SLC51B, SLCO2A1, SLCO6A1, SNX22, SOHLH2, SP5, SPARCL1, SPC24, SPC25, SPDL1, SPINK1, SPINK5, SQLE, SRXN1, SSX1, STEAP2, STIL, STMN1, SULT1C2, TCF19, TDRKH, TERT, TGIF2LX, TGM3, THY1, TMEM106C, TMEM150B, TMEM178B, TMEM237, TMEM278, TMEM74, TNNC1, TOP2A, TP53I3, TPTE, TPX2, TRAIP, TRAM1L1, TRIM71, TRIP13, TROAP, TSSK3, TSSK6, TTC9, TTK, UBE2C, UBE2T, UPK3A, USP27X, VWF, WDR76, XK, XKR9, XRCC2, ZBED8, ZIC2, ZKSCAN3, ZNF208, ZNF253, ZNF257, ZNF676, ZNF681, ZNF716, ZNF727, ZNF728, ZNF85, ZNF883, ZNF99, ZWINT
Column: 42003_2025_9154_MOESM8_ESM.xlsx-Sheet1-Unnamed_1; 42003_2025_9154_MOESM14_ESM.xlsx-Main_Figure_1-Figure_1d; 42003_2025_9154_MOESM14_ESM.xlsx-Main_Figure_1-Figure_1d_1; 42003_2025_9154_MOESM14_ESM.xlsx-Main_Figure_1-Figure_1d_2; 42003_2025_9154_MOESM14_ESM.xlsx-Main_Figure_1-Figure_1d_3; and 2 more

Genes (435): ABLIM3, ACOT11, ADAMTS13, ADAMTS2, ADAMTSL2, ADAP1, ADGRE1, ADH1C, ADRA2B, AKR1D1, ALDH1A3, ALKAL2, ALLC, ANGPTL6, ANKRD18A, ANO9, ANXA3, AOPEP, APBA2, APCDD1, APOA4, APOF, AQP7, ARHGAP8, ARHGEF10, ARHGEF4, ARK2C, ARL14, ASPA, ATF3, ATOH7, ATP2C2, B3GALT5, B3GAT1, B4GALNT3, BAG3, BCO2, BGN, BICDL2, BMP10, BMPER, BRSK2, BTBD19, C11orf96, C13orf46, C1QTNF1, C2CD4B, C3orf52, C6orf132, C6orf141, C7, CACNA1H, CBFA2T3, CCBE1, CCDC141, CCDC71L, CCL2, CCL3, CCL4, CCN1, CD22, CD247, CD5L, CD79A, CDC42BPG, CDC42EP2, CDHR2, CDKN1A, CEP295NL, CETP, CFP, CFTR, CH25H, CHRD, CHST4, CLDN34, CLDN4, CLEC1B, CLEC4M, CLRN3, CNDP1, CNKSR1, CNTN4, COL23A1, COL25A1, COLEC10, CPZ, CR1, CRHBP, CRISPLD2, CRP, CSRNP1, CXCL12, CXCL14, CYP1A2, CYP21A2, CYP26A1, CYP2B6, CYP2C19, DCDC1, DCN, DHODH, DIRAS3, DLG2, DLGAP2, DNAJA4, DNAJB1, DPF3, DSCAML1, DUSP2, DUSP5, DYNLT4, EBF4, ECM1, EGR1, EGR2, EGR3, EHD3, EMILIN1, ENO2, EPHA2, EPHA3, EPO, EPS8L1, ESR1, ESRRG, F3, FAM110C, FAM163B, FAM180A, FCAR, FCHO1, FCMR, FCN2, FCN3, FCRL1, FFAR2, FGFR1, FHIP1A, FHL2, FLRT2, FOS, FOSB, FOSL1, FOXF1, FPR2, FRAS1, FSD1, GABRP, GADD45B, GADD45G, GALNT16, GDF2, GFPT2, GGT6, GIPR, GLIS3, GNA14, GOLGA7B, GP6, GPM6A, GPRC5A, GRAMD4, GREM2, GRHL2, GRM8, HAMP, HAND2, HAS1, HBA1, HBA2, HGF, HHIP, HK2, HK3, HSH2D, HSPA1A, HSPA1B, HSPA6, HTR2A, HYDIN, ID1, ID4, IFITM10, IGFBP3, IL18, IL1B, IL1RAPL2, IL1RN, IL21R, IL33R, IL4R, IL6, INMT, IRF4, IRF8, ISLR, ITGAD, ITGB8, ITIH5, ITPR3, JAK3, JUN, KAZN, KBTBD11, KCNE1, KCNE4, KCNJ15, KDM6B, KNDC1, KRT19, KRT80, LAG3, LAMC2, LCN10, LETM2, LGI1, LGR6, LHX2, LIF, LIFR, LINGO3, LOC128125822, LOC400499, LPA, LPAR1, LRAT, LRFN4, LTBP4, LTK, LY6E, MACC1, MAFF, MAMDC4, MAP2K3, MAPK10, MAPK15, MARCO, MEIS3, MEP1B, METRNL, MFAP4, MIDEAS, MLKL, MMP19, MRC2, MRO, MS4A4E, MT1A, MT1E, MT1F, MT1G, MT1H, MT1M, MT1X, MT2A, MUC5B, MUC6, MYBPH, MYL3, MYO15A, MYOM2, NAT2, NCAM1, NDST3, NEBL, NEU4, NFATC1, NFKBIZ, NGFR, NIBAN3, NNMT, NOCT, NPBWR1, NPW, NPY1R, NR4A1, NR4A3, NRG1, NRG3, NTF3, NTNG2, NXF3, NXN, OLFM1, OLFML3, P2RX1, P2RX5, P3H2, P3H3, PADI4, PAMR1, PAQR6, PCBP3, PDE7B, PDGFRA, PDLIM4, PDZD4, PDZRN3, PELI2, PFKFB3, PIM1, PIP5KL1, PITPNM3, PIWIL2, PKD1L3, PKHD1, PKP3, PLAC8, PLAUR, PLEKHA4, PLGLB2, PLIN1, PLIN5, PLK3, PLPP2, PLPP4, PLXNB3, PNPLA7, POU2AF1, POU2F2, PPP1R15A, PRAM1, PRELP, PRG2, PROK2, PROM1, PRR22, PRR33, PRSS22, PRSS53, PRSS8, PRUNE2, PTGIR, PTGIS, PTGS2, PTH1R, PTPN13, QSOX1, RAB25, RALGDS, RASAL1, RASD1, RASGEF1B, RASL11A, RBMS3, RBPMS, REC8, RETREG1, RFX2, RIC3, RIPK4, RIPOR3, RND1, RND3, RNF112, RNF150, SAA2, SAA4, SACK1F, SAMD11, SCARA5, SCD5, SELE, SELP, SEMA3C, SEMA4A, SERPINE1, SFRP1, SFRP5, SH2D2A, SIGLEC11, SIGLEC6, SLC11A1, SLC16A5, SLC22A17, SLC5A1, SLC6A13, SLC6A19, SLC6A20, SLC7A5, SLCO1B3, SLCO4A1, SMPD3, SNAI1, SOCS1, SOCS2, SOCS3, SPATA18, SPATA6L, SPEG, SPINT2, SPNS2, SRPX, SSC5D, ST6GAL2, STAB2, STARD5, STEAP4, SVEP1, SYN1, SYTL3, TACSTD2, TBXA2R, TCF21, TCIM, TGFB3, TIAM1, TIMD4, TJP2, TMEM154, TMEM178A, TMEM184A, TMEM26, TMEM71, TMEM88, TMPRSS2, TNFRSF13B, TREM1, TRIM15, TRIM40, TRPV6, TUSC3, UBASH3B, UNC13D, UNC5CL, VEPH1, VIPR1, VSTM2L, VTCN1, WNK2, ZAP70, ZFP36, ZNF469, ZNF831
Column: 42003_2025_9154_MOESM8_ESM.xlsx-Sheet1-Unnamed_11; 42003_2025_9154_MOESM14_ESM.xlsx-Main_Figure_1-Figure_1d_6; 42003_2025_9154_MOESM14_ESM.xlsx-Main_Figure_1-Figure_1d_7; 42003_2025_9154_MOESM14_ESM.xlsx-Main_Figure_1-Figure_1d_8; 42003_2025_9154_MOESM14_ESM.xlsx-Main_Figure_1-Figure_1d_9; and 1 more

Genes (237): ADAMTS2, ADAMTSL2, ADAP1, ADGRE1, ADRA2B, ALDH1A3, ALKAL2, ALLC, ANKRD18A, ANXA3, APBA2, APCDD1, ARHGAP8, ARHGEF10, ARHGEF4, ATP2C2, B3GALT5, B3GAT1, B4GALNT3, BGN, BMP10, BMPER, BRSK2, C13orf46, C1QTNF1, C2CD4B, C3orf52, CACNA1H, CBFA2T3, CCBE1, CCDC141, CCDC71L, CCL2, CCL4, CD22, CD247, CD5L, CEP295NL, CFTR, CLDN34, CLEC1B, CLEC4M, CLRN3, CNTN4, COL23A1, COL25A1, COLEC10, CPZ, CR1, CRHBP, CRISPLD2, CXCL12, CXCL14, DCDC1, DCN, DIRAS3, DLGAP2, DNAJA4, DSCAML1, DUSP2, EBF4, EGR2, EGR3, EHD3, EPHA3, EPO, ESRRG, F3, FAM110C, FAM163B, FAM180A, FCAR, FCHO1, FCN2, FCRL1, FFAR2, FGFR1, FHL2, FLRT2, FOSB, FOXF1, FPR2, FRAS1, GABRP, GALNT16, GDF2, GFPT2, GOLGA7B, GPM6A, GPRC5A, GRHL2, GRM8, HAND2, HAS1, HGF, HHIP, HK2, HK3, HTR2A, HYDIN, ID4, IFITM10, IGFBP3, IL1RAPL2, IL21R, IL33R, IL6, INMT, IRF4, ISLR, ITGB8, ITIH5, ITPR3, JAK3, KAZN, KBTBD11, KCNE4, KCNJ15, KDM6B, KNDC1, KRT19, KRT80, LGR6, LHX2, LIF, LIFR, LPAR1, LRAT, LY6E, MACC1, MAPK10, MARCO, MEIS3, METRNL, MRC2, MS4A4E, MT1A, MT1E, MT1F, MT1G, MT1H, MT1M, MT1X, MT2A, MUC5B, MUC6, MYBPH, MYOM2, NCAM1, NDST3, NEBL, NFATC1, NGFR, NPBWR1, NPY1R, NRG1, NRG3, NTF3, NTNG2, NXF3, NXN, OLFM1, P2RX1, P3H2, PADI4, PAMR1, PCBP3, PDE7B, PDGFRA, PDZD4, PDZRN3, PELI2, PFKFB3, PITPNM3, PLAC8, PLAUR, PLPP4, POU2AF1, PRELP, PROK2, PROM1, PRR33, PRSS22, PRUNE2, PTGIR, PTGIS, PTGS2, PTPN13, QSOX1, RASGEF1B, RBMS3, RETREG1, RIC3, RNF150, SAMD11, SCARA5, SCD5, SELP, SEMA3C, SFRP1, SFRP5, SH2D2A, SIGLEC6, SLC22A17, SLC5A1, SLC6A19, SLC6A20, SLCO1B3, SLCO4A1, SOCS3, SPATA18, SPEG, SRPX, SSC5D, ST6GAL2, STAB2, STEAP4, SVEP1, SYTL3, TACSTD2, TCF21, TIAM1, TIMD4, TMEM154, TMEM26, TMEM71, TNFRSF13B, TREM1, TRPV6, TUSC3, UBASH3B, VEPH1, VIPR1, VTCN1, WNK2, ZNF469, ZNF831
Column: 42003_2025_9154_MOESM8_ESM.xlsx-Sheet1-Unnamed_21

Genes (5): ANXA1, C1QL1, CACNA2D1, SNCA, SOX21
Column: 42003_2025_9154_MOESM12_ESM.xlsx-Sheet1-Unnamed_1

Genes (10): AHSG, APOA1, APOC3, DUSP9, G6PC1, ORM1, PDZK1, SAA4, SCN9A, SLC1A2
Column: 42003_2025_9154_MOESM12_ESM.xlsx-Sheet1-Unnamed_11

Genes (10): CLDN4, GBP2, IGFBP2, KRT19, MATN3, MT2A, RAB3B, RBP1, SPOCK2, TUBA1A
Column: 42003_2025_9154_MOESM12_ESM.xlsx-Sheet1-Unnamed_21

Genes (434): ABLIM3, ACOT11, ADAMTS13, ADAMTS2, ADAMTSL2, ADAP1, ADGRE1, ADH1C, ADRA2B, AKR1D1, ALDH1A3, ALKAL2, ALLC, ANGPTL6, ANKRD18A, ANO9, ANXA3, AOPEP, APBA2, APCDD1, APOA4, APOF, AQP7, ARHGAP8, ARHGEF10, ARHGEF4, ARK2C, ARL14, ASPA, ATF3, ATOH7, ATP2C2, B3GALT5, B3GAT1, B4GALNT3, BAG3, BCO2, BGN, BICDL2, BMP10, BMPER, BRSK2, BTBD19, C11orf96, C13orf46, C1QTNF1, C2CD4B, C3orf52, C6orf132, C6orf141, C7, CACNA1H, CBFA2T3, CCBE1, CCDC141, CCDC71L, CCL2, CCL3, CCL4, CCN1, CD22, CD247, CD5L, CD79A, CDC42BPG, CDC42EP2, CDHR2, CDKN1A, CEP295NL, CETP, CFP, CFTR, CH25H, CHRD, CHST4, CLDN34, CLDN4, CLEC1B, CLEC4M, CLRN3, CNDP1, CNKSR1, CNTN4, COL23A1, COL25A1, COLEC10, CPZ, CR1, CRHBP, CRISPLD2, CRP, CSRNP1, CXCL12, CXCL14, CYP1A2, CYP21A2, CYP26A1, CYP2B6, CYP2C19, DCDC1, DCN, DHODH, DIRAS3, DLG2, DLGAP2, DNAJA4, DNAJB1, DPF3, DSCAML1, DUSP2, DUSP5, DYNLT4, EBF4, ECM1, EGR1, EGR2, EGR3, EHD3, EMILIN1, ENO2, EPHA2, EPHA3, EPO, EPS8L1, ESR1, ESRRG, F3, FAM110C, FAM163B, FAM180A, FCAR, FCHO1, FCMR, FCN2, FCN3, FCRL1, FFAR2, FGFR1, FHIP1A, FHL2, FLRT2, FOS, FOSB, FOSL1, FOXF1, FPR2, FRAS1, FSD1, GABRP, GADD45B, GADD45G, GALNT16, GDF2, GFPT2, GGT6, GIPR, GLIS3, GNA14, GOLGA7B, GP6, GPM6A, GPRC5A, GRAMD4, GREM2, GRHL2, GRM8, HAMP, HAND2, HAS1, HBA1, HBA2, HGF, HHIP, HK2, HK3, HSH2D, HSPA1A, HSPA1B, HSPA6, HTR2A, HYDIN, ID1, ID4, IFITM10, IGFBP3, IL18, IL1B, IL1RAPL2, IL1RN, IL21R, IL33R, IL4R, IL6, INMT, IRF4, IRF8, ISLR, ITGAD, ITGB8, ITIH5, ITPR3, JAK3, JUN, KAZN, KBTBD11, KCNE1, KCNE4, KCNJ15, KDM6B, KNDC1, KRT19, KRT80, LAG3, LAMC2, LCN10, LETM2, LGI1, LGR6, LHX2, LIF, LIFR, LINGO3, LOC128125822, LOC400499, LPA, LPAR1, LRAT, LRFN4, LTBP4, LTK, LY6E, MACC1, MAFF, MAMDC4, MAP2K3, MAPK10, MAPK15, MARCO, MEIS3, MEP1B, METRNL, MFAP4, MIDEAS, MLKL, MMP19, MRC2, MRO, MS4A4E, MT1A, MT1E, MT1F, MT1G, MT1H, MT1M, MT1X, MT2A, MUC5B, MUC6, MYBPH, MYL3, MYO15A, MYOM2, NAT2, NCAM1, NDST3, NEBL, NEU4, NFATC1, NFKBIZ, NGFR, NIBAN3, NNMT, NOCT, NPBWR1, NPW, NPY1R, NR4A1, NR4A3, NRG1, NRG3, NTF3, NTNG2, NXF3, NXN, OLFM1, OLFML3, P2RX1, P2RX5, P3H2, P3H3, PADI4, PAMR1, PAQR6, PCBP3, PDE7B, PDGFRA, PDLIM4, PDZD4, PDZRN3, PELI2, PFKFB3, PIM1, PIP5KL1, PITPNM3, PIWIL2, PKD1L3, PKHD1, PKP3, PLAC8, PLAUR, PLEKHA4, PLGLB2, PLIN1, PLIN5, PLK3, PLPP2, PLPP4, PLXNB3, PNPLA7, POU2AF1, POU2F2, PPP1R15A, PRAM1, PRELP, PRG2, PROK2, PROM1, PRR22, PRR33, PRSS22, PRSS53, PRSS8, PRUNE2, PTGIR, PTGIS, PTGS2, PTH1R, PTPN13, QSOX1, RAB25, RALGDS, RASAL1, RASD1, RASGEF1B, RASL11A, RBMS3, RBPMS, REC8, RETREG1, RFX2, RIC3, RIPK4, RIPOR3, RND1, RND3, RNF112, RNF150, SAA2, SAA4, SACK1F, SAMD11, SCARA5, SCD5, SELP, SEMA3C, SEMA4A, SERPINE1, SFRP1, SFRP5, SH2D2A, SIGLEC11, SIGLEC6, SLC11A1, SLC16A5, SLC22A17, SLC5A1, SLC6A13, SLC6A19, SLC6A20, SLC7A5, SLCO1B3, SLCO4A1, SMPD3, SNAI1, SOCS1, SOCS2, SOCS3, SPATA18, SPATA6L, SPEG, SPINT2, SPNS2, SRPX, SSC5D, ST6GAL2, STAB2, STARD5, STEAP4, SVEP1, SYN1, SYTL3, TACSTD2, TBXA2R, TCF21, TCIM, TGFB3, TIAM1, TIMD4, TJP2, TMEM154, TMEM178A, TMEM184A, TMEM26, TMEM71, TMEM88, TMPRSS2, TNFRSF13B, TREM1, TRIM15, TRIM40, TRPV6, TUSC3, UBASH3B, UNC13D, UNC5CL, VEPH1, VIPR1, VSTM2L, VTCN1, WNK2, ZAP70, ZFP36, ZNF469, ZNF831
Column: 42003_2025_9154_MOESM14_ESM.xlsx-Main_Figure_1-Figure_1d_10

Genes (7): ADAMTS2, APOC1, CYP3A4, FOXP1, GPC3, IGFBP1, SLC38A4
Column: 42003_2025_9154_MOESM14_ESM.xlsx-Main_Figure_2-Unnamed_34; 42003_2025_9154_MOESM14_ESM.xlsx-Main_Figure_2-Unnamed_39

Paper: PMC12717160
